Paper: PMC13732813
Gene lists read by software from the paper's tables and supplementary files (Rummagene). Names were converted to human gene symbols, whatever the organism studied; row order is not kept.

Column: BMRI-2026-7855459-s003.docx-0-TFs
Genes (10): BRCA1, E2F1, E2F3, MYC, NR4A1, PTTG1, SP1, STAT3, TP53, YBX1
